Paper: PMC8229598
Source: Rummagene, which extracts columns of genes from supplementary tables. Genes are given as human symbols even where the study used another organism, and not in the table's order.

Column: metabolites-11-00351.nxml--Peak
Caption: standards, references, and literature data. The UV absorbance and mass data are listed in **Table 2**  Metabolites from Dendrobium catenatum leaves identified by HPLC-DAD/ESI-MSnF1F2F3F4F5F6F7F8F9F10F11F12F13F14F15F16F17F18
Genes (11): F2, ATP5PF, F10, F8, F11, F9, F12, MAMLD1, F5, F7, F3
